Paper: PMC11439069
Source: Rummagene, which extracts columns of genes from supplementary tables. Genes are given as human symbols even where the study used another organism, and not in the table's order.

Column: 41598_2024_73099_MOESM1_ESM.docx-0-Gene_Symbol
Genes (27): CCL11, CCL2, CCL3, CCL4, CCL5, CSF2, CSF3, CXCL10, CXCL8, FGF2, IFNG, IL10, IL12RB1, IL13, IL15, IL17A, IL1B, IL1RN, IL2, IL4, IL5, IL6, IL7, IL9, PDGFA, TNF, VEGFA
